Paper: PMC7311357
Source: Rummagene, which extracts columns of genes from supplementary tables. Genes are given as human symbols even where the study used another organism, and not in the table's order.

Column: mmc3.xls-hsa04614-Unnamed_2
Caption: Multimedia component 3
Genes (13): ANPEP, AGTR2, CMA1, AGT, MME, CTSG, KLK1, ACE2, REN, AGTR1, PREP, ACE, ENPEP

Column: mmc3.xls-hsa04974-Unnamed_2
Caption: Multimedia component 3
Genes (34): ACE2, KCNQ1, PRSS1, COL4A4, KCNN4, CELA2A, SLC3A1, PRSS3, MME, PGA5, SLC7A9, COL1A2, CTRB1, SLC7A8, SLC1A1, ATP1A3, ATP1A1, COL3A1, COL2A1, SLC15A1, CPB2, ATP1A2, DPP4, SLC9A3, FXYD2, PRSS2, SLC8A1, SLC1A5, ELN, CPB1, SLC7A7, COL1A1, CPA1, SLC36A1

Column: mmc3.xls-hsa05202-Unnamed_2
Caption: Multimedia component 3
Genes (53): CDK9, CEBPB, CCNA2, GRIA3, IL3, HPGD, ITGB7, FLT1, RARA, JUP, IGF1, MET, CSF2, IGF1R, TGFBR2, RXRB, ATM, CXCL8, MYC, BCL2L1, MMP9, HOXA10, TP53, IGFBP3, NR4A3, FCGR1A, DDX5, IL2RB, PTK2, FLT3, PML, PLAU, CDKN1A, NTRK1, PLAT, BMP2K, ELANE, NFKB1, PPARG, MMP3, MDM2, ATF1, HDAC2, IL6, RXRG, RXRA, MPO, CSF1R, HDAC1, CD40, CD86, RELA, POLK

Column: mmc3.xls-hsa05215-Unnamed_2
Caption: Multimedia component 3
Genes (64): GSK3B, PDGFB, PIK3R1, ERBB2, CDK2, GSTP1, IGF1R, MMP9, PDGFRB, MTOR, RELA, MAPK1, HSP90B1, INSRR, PLAU, ARAF, HRAS, KRAS, AR, PLAT, CREBBP, LEF1, CCND1, PIK3CB, MMP3, AKT1, KLK3, NFKBIA, CTNNB1, MDM2, INS, BCL2, HSP90AA1, RAF1, EGFR, NFKB1, CREB1, PIK3CA, BRAF, IKBKG, MAPK3, PIK3CD, PTEN, PIK3R3, TP53, FGFR2, RB1, PIK3R2, MAP2K2, CHUK, IGF1, BAD, SRD5A2, FGFR1, CDKN1A, IKBKB, PDGFD, GRB2, HSP90AB1, AKT2, EGF, PDGFRA, MAP2K1, PDPK1

Column: mmc3.xls-hsa05164-Unnamed_2
Caption: Multimedia component 3
Genes (78): XPO1, CCL2, IL1B, IFNB1, PIK3R2, JAK2, PRSS1, ICAM1, EIF2AK2, CXCL10, IRAK4, CHUK, TBK1, CDK4, PRKCB, PIK3CA, IKBKE, TLR4, NFKBIA, PML, CXCL8, HLA-DQB1, PRSS2, TNF, SLC25A6, CASP3, IFNGR2, PRKCA, MAP2K1, ACTG1, JAK1, HLA-DRB1, CDK6, OAS1, IKBKG, RAF1, TPSB2, MAPK3, SLC25A5, CASP1, NFKB1, CYCS, IFNA2, IL12B, TNFRSF10B, IL6, TYK2, IFNAR2, AKT2, MAP2K2, TNFRSF1A, MAPK1, PIK3CD, SLC25A4, CASP8, ACTB, CCL5, APAF1, IL1A, IFNGR1, AKT1, IFNG, RELA, CREBBP, IFNAR1, TPSAB1, HLA-DRA, IKBKB, PIK3R3, PLG, VDAC1, RAB11A, PIK3CB, HLA-DQA2, PIK3R1, FDPS, TLR7, PRSS3

Column: mmc3.xls-hsa04612-Unnamed_2
Caption: Multimedia component 3
Genes (24): PSME1, CREB1, CANX, CD4, CALR, HLA-DQA2, PDIA3, HLA-DQB1, HSP90AB1, IFNG, HLA-DRA, HLA-A, HSPA8, HSPA2, HSPA4, CTSL, HLA-B, CTSB, HSPA5, B2M, CTSS, HSP90AA1, HLA-DRB1, TNF

Column: mmc3.xls-hsa04140-Unnamed_2
Caption: Multimedia component 3
Genes (53): PIK3R2, INS, KRAS, ITPR1, MAPK8, CTSD, PIK3CD, PPP2CA, PIK3CB, PRKACA, ULK2, EIF2AK4, MTOR, DAPK3, DAPK1, PIK3C3, IGF1R, BECN1, PIK3R3, PIK3CA, HIF1A, PTEN, BCL2L1, BCL2, ULK1, PDPK1, RAB7A, HMGB1, IRS1, AKT1, RAF1, MAPK1, MAP2K2, ERN1, RHEB, PRKACB, MAPK10, PRKCD, CAMKK2, BAD, MAPK9, PIK3R1, PRKCQ, CTSL, TBK1, AKT2, DAPK2, PRKAA1, CTSB, MAP2K1, MAPK3, PPP2CB, HRAS

Column: mmc3.xls-hsa04924-Unnamed_2
Caption: Multimedia component 3
Genes (41): CACNA1S, PDE3A, PTGER2, PRKACB, CALM3, ADCYAP1, EDN1, GNAI1, PRKG2, PTGER4, PPP3R2, ADRB2, CACNA1D, AGTR1, AGT, CACNA1F, KCNJ2, NPR1, AQP1, ITPR1, PPP3R1, GUCY1A2, ADRB3, KCNMA1, PDE3B, PDE1B, ADRB1, ACE, ADCY5, REN, PPP3CA, ADORA1, CACNA1C, GNAS, PDE1A, CTSB, CALM1, CREB1, EDNRA, CALM2, PRKACA

Column: mmc3.xls-hsa04142-Unnamed_2
Caption: Multimedia component 3
Genes (26): GM2A, GLA, CTSS, NEU1, NAGA, CTSD, CTSV, ACP5, GBA1, SMPD1, CTSK, PSAP, M6PR, GAA, PPT1, CTSF, HEXB, CTNS, CTSB, CTSH, IGF2R, NAGPA, NAGLU, ARSA, CTSL, CTSG

Column: mmc3.xls-hsa04210-Unnamed_2
Caption: Multimedia component 3
Genes (74): PIK3CB, PIK3CA, FOS, AIFM1, MAPK10, CTSS, CYCS, IL3, MAPK1, TUBA3E, ACTG1, BAD, TNFRSF1A, PARP3, MAPK3, JUN, CTSV, AKT2, RELA, TUBA3C, BIRC5, APAF1, BCL2L1, IKBKB, NFKBIA, CTSK, NFKB1, IL3RA, MAP2K1, RAF1, TUBA4A, TUBA8, IKBKG, TUBA1A, RIPK1, PARP2, PIK3CD, CAPN1, TUBA1C, CTSB, NTRK1, MAPK9, MCL1, CASP3, XIAP, CASP8, CASP7, TUBA1B, CTSL, CTSH, PIK3R2, CTSF, AKT1, ATM, ITPR1, CHUK, BCL2, ACTB, MAP2K2, CTSD, ERN1, CSF2RB, NGF, DIABLO, TNF, MAPK8, TNFRSF10B, PIK3R1, PARP1, PIK3R3, KRAS, HRAS, TP53, PDPK1

Column: mmc3.xls-hsa04621-Unnamed_2
Caption: Multimedia component 3
Genes (65): TYK2, IRAK4, MAPK11, MAPK13, TLR4, NFKB1, IFNAR1, MAPK8, TXN, MAPK3, TBK1, PRKCD, RIPK1, MAPK1, IKBKE, CASP8, IL1B, PANX1, JAK1, TRPV2, IFNA2, CASR, MAPK12, HSP90AB1, RIPK2, CHUK, HSP90AA1, CASP1, IFNB1, TNF, CYBB, XIAP, BCL2L1, PKN1, PKN2, BRCC3, IL6, VDAC2, CCL5, YWHAE, OAS1, TAB1, CXCL8, RHOA, ANTXR1, BCL2, VDAC1, VDAC3, ITPR1, TRPM7, CTSB, IKBKG, NAMPT, MAPK9, IKBKB, NOD2, MAPK14, RELA, IFNAR2, ANTXR2, MAPK10, NFKBIA, CAMP, JUN, CCL2

Column: mmc3.xls-hsa05205-Unnamed_2
Caption: Multimedia component 3
Genes (100): ITPR1, EGFR, VEGFA, IL12B, CDC42, MMP2, MAP2K1, STAT3, PIK3R1, RDX, MAPK14, MAP2K2, IQGAP1, HSPG2, MTOR, CTSL, MAPK1, MDM2, PRKCG, BRAF, CD44, HRAS, ESR1, PLAUR, CTNNB1, SLC9A1, SRC, MET, KDR, ITGB3, PIK3CA, MAPK3, GRB2, PIK3R2, ITGA5, PAK1, RPS6, MYC, HGF, PPP1CC, PRKACA, CAMK2B, ACTB, PRKCB, HIF1A, PIK3R3, MAPK12, AKT1, ROCK2, ROCK1, CAMK2G, ITGB1, FN1, PPP1CA, TP53, DCN, PDPK1, CDKN1A, SMAD2, PRKACB, SDC2, PRKCA, ERBB4, TNF, KRAS, FGF2, TLR2, TGFB1, LUM, PLAU, DDX5, FGFR1, MAPK13, CAMK2D, MMP9, CASP3, CAMK2A, ERBB2, AKT2, TIMP3, COL1A2, PTPN11, RAC1, IGF1, IGF1R, ARAF, MAPK11, VTN, PIK3CD, ACTG1, PTK2, TLR4, ITGAV, CCND1, RHOA, SMO, RAF1, PIK3CB, COL1A1, FLNA

Column: mmc3.xls-hsa05323-Unnamed_2
Caption: Multimedia component 3
Genes (44): IL1A, IL6, IL17A, TNFSF11, HLA-DQA2, CXCL12, IFNG, CD86, CD80, TNF, PTH, CTLA4, FOS, IL15, HLA-DRA, CTSK, TNFRSF11A, IL1B, VEGFA, CCL3, ACP5, FLT1, TEK, HLA-DRB1, CXCL8, ICAM1, CCL2, CSF2, TLR4, ITGAL, ATP6V1C1, ATP6V1B2, TLR2, CTSL, HLA-DQB1, TNFSF13B, JUN, TGFB1, IL23A, MMP1, ATP6V1A, TGFB3, MMP3, CCL5

Column: mmc3.xls-hsa04145-Unnamed_2
Caption: Multimedia component 3
Genes (62): ATP6V1C1, HLA-A, FCGR1A, TUBA3E, TUBA1B, TUBA4A, ITGB3, FCGR3B, TLR2, MARCO, PIK3C3, CTSS, TUBB4B, ATP6V1B2, ACTG1, MRC1, HLA-DRA, NOS1, CYBB, TUBA8, TUBA1A, ITGB1, TUBB, ITGAV, SFTPD, ITGA5, RAB5A, COMP, C3, FCGR2C, TLR4, SFTPA1, C1R, TUBB4A, HLA-B, HGS, TUBA3C, FCGR2A, ACTB, ATP6V1A, EEA1, MPO, CANX, TUBA1C, CTSL, HLA-DRB1, CALR, RAB7A, TUBB2B, TFRC, FCGR2B, FCGR3A, SCARB1, TUBB1, M6PR, RAC1, TUBB3, TUBB2A, MBL2, TUBB6, HLA-DQA2, HLA-DQB1

Column: mmc3.xls-hsa05418-Unnamed_2
Caption: Multimedia component 3
Genes (97): IKBKB, ITGA2B, AKT1, NQO1, GSTP1, GSTM2, ACVR1, IFNG, GSTM1, MGST1, MGST2, ACTG1, NOS3, CALM1, PIK3CB, GSTO1, HSP90B1, THBD, ACTB, GSTA5, BCL2, CALM3, MAPK10, KDR, IL1R1, GSTA4, ACVR2A, GSTT1, HSP90AB1, GSTM4, CTSL, MAPK12, HSP90AA1, RELA, TRPV4, AKT2, PLAT, VCAM1, PTK2, ITGB3, KEAP1, GSTM5, BMPR2, PIK3R1, GSTA3, EDN1, TXN, SELE, PRKAA1, MMP9, PIK3R3, IL1B, TNF, IKBKG, GSTM3, RAC1, ICAM1, CALM2, MAP2K5, NFKB1, GSTT2, CHUK, BMP4, RHOA, PIK3R2, GSTA1, GSTA2, CDH5, JUN, MMP2, BMPR1A, SDC2, NOX1, SRC, VEGFA, TNFRSF1A, MAPK11, HMOX1, BMPR1B, FOS, MAPK7, MAPK8, MAPK9, CTNNB1, GSTO2, MAPK13, IL1A, PIK3CA, MAP2K6, PDGFB, MAPK14, PIK3CD, ITGAV, MGST3, ASS1, TP53, CCL2

Column: mmc2.xls-Protein_Atlas_Proteins-Unnamed_1
Caption: Multimedia component 2
Genes (4): CTSB, TMPRSS2, CTSL, ACE2
